Paper: PMC9382663
Gene lists read by software from the paper's tables and supplementary files (Rummagene). Names were converted to human gene symbols, whatever the organism studied; row order is not kept.

Column: v1.xml-Extended_Data_Table_2-gene
Genes (60): ABCC6, ABL1, AFAP1, ATG16L1, BRD1, C9orf50, CCDC88C, CDC42BPG, CDH18, CDH6, CHD4, CHTF18, COL4A6, DRC11L, EGLN1, EIF3A, FAM114A1, FMNL1, GRIN3B, IRF3, JPH4, LSR, MAEL, MAP3K1, MAPK8IP2, MAPK8IP3, MAST1, MORN1, MYO7A, NOM1, OPALIN, PHETA2, PHF8, PKD1, PLEKHA4, PLEKHA6, PLPPR3, PMS2, PPP1R26, PTPRM, PTPRU, RBL2, RBMXL1, REEP4, RIMBP2, RUBCN, SCNN1B, SFMBT2, TBC1D1, TCF20, TJP1, TRIP10, UPB1, WDR62, WNT4, YLPM1, ZAN, ZC3H12D, ZNF324B, ZNF536
